Gene lists read by software from the paper's tables and supplementary files (Rummagene). Names were converted to human gene symbols, whatever the organism studied; row order is not kept.

Genes (24): ADRB1 CENPQ DNAH9 SCN4A TFPI MYOM2 SNAI2 SNAPC1 ZIC2 TNFRSF12A PPP1R3F ATP1A2 NPC1L1 HHATL PRDM1 TG GPRC5A MYLIP CACNA2D2 PLEKHH1 BEST2 ARID4B ATOSA ELN
Column: Data_Sheet_1.PDF-2-Gene; Data_Sheet_1.PDF-2-Unnamed_0

Genes (25): IRAG1 ING3 WDR47 MXD1 STAG3 SPTB RASSF1 RBM7 NUAK1 FRMPD1 PAX2 CAMK2A SIGLEC1 KLF6 TGFB2 ZNF416 SLC2A3 FAM76B CFAP61 ASIC4 CACNA1S PPP1R15A PITPNM3 ABCC9 MYO15A
Column: Data_Sheet_1.PDF-3-ENSG00000058866; Data_Sheet_1.PDF-3-DGKG

Genes (25): HRH3 VCPKMT MYOM1 KLF5 SUSD2 PDE4C ITGB8 SH2D3C IKZF5 SNPH CKM CACNG7 MMP15 CHADL SYDE2 KCNK6 GADD45B RGCC SMAD7 KLHL4 ZNF14 REC8 RASL10A ASB2 ZNF184
Column: Data_Sheet_1.PDF-4-ENSG00000093100; Data_Sheet_1.PDF-4-NA

Genes (25): SPOCK2 CLK4 DKK1 PTP4A1 WNT5B AHR PPM1H SLC16A6 MDGA1 SERPINE1 HBEGF SORCS1 HOXA2 NKX3-2 GPR63 SEPTIN4 CPED1 RASD1 PTPN5 CCL2 ARRDC3 RSRC2 MYH3 NEDD9 CPEB3
Column: Data_Sheet_1.PDF-5-ENSG00000105856; Data_Sheet_1.PDF-5-HBP1

Genes (25): ID3 ID2 WNT6 KLHL24 KCNIP2 F3 PPP1R3C ABHD14A-ACY1 RGS2 ZNF430 ZBTB47 PLEKHA3 IFIT2 EXOC8 BCL6 ETV3 ELL2 COQ10B GADD45A AMOTL2 HES1 CCN2 RND3 DNAJC27 SGK1
Column: Data_Sheet_1.PDF-6-ENSG00000113389; Data_Sheet_1.PDF-6-NPR3

Genes (25): EGR2 CHST8 ID1 DBH TMEM74B ZNF484 PARD6B GRM4 ATG14 FLRT3 FAM110A LDB3 CALD1 INHBA EGR1 NEURL2 FOXA2 FAM78A SOX4 OPRL1 APOBEC2 ZNF211 BMP4 BHLHE23 CFP
Column: Data_Sheet_1.PDF-7-ENSG00000120669; Data_Sheet_1.PDF-7-SOHLH2

Genes (25): CACNG6 IMPA1 MYBPH ZNF20 CHAC1 ZNF304 KLK14 USP6 LIF DAGLA ZFP36 ZSCAN10 HELB ANXA1 GADD45G OSER1 DLL4 DNAJB9 ZNF132 HOXD1 PSMC3IP EMP1 THAP1 LRRCC1 RBM48
Column: Data_Sheet_1.PDF-8-ENSG00000127084; Data_Sheet_1.PDF-8-FGD3

Genes (25): PCDH10 MYC ZC3H10 IER3 RABGGTB ZFHX2 CILP IL6 KLF4 AGT ADAMTS14 SKIL EPC2 RC3H1 THUMPD2 LRIG3 MYO7A MBNL2 THBS1 ARRDC4 ZNF365 PIM1 GMPR CCNG2 RBP5
Column: Data_Sheet_1.PDF-9-ENSG00000135318; Data_Sheet_1.PDF-9-NT5E

Genes (25): WNT9A CTTNBP2NL FEM1C ZNF92 GRIP2 RIT1 NFKBIZ GNAL IGFBP3 EPHA5 MYLK4 SYTL1 SOX13 BCL10 CNTN4 SDE2 CREB5 PLK2 MISP3 CCN1 TMEM177 USP53 RBAK MYOM3 FRMPD3
Column: Data_Sheet_1.PDF-10-ENSG00000141161; Data_Sheet_1.PDF-10-UNC45B

Genes (25): LATS2 ZNF837 FERMT3 CCNO CD8A ARID5B TMEM86A CRIM1 GPR158 KIN FREM2 CIBAR2 RGR GAL3ST2 PLCH2 ADM TWF1 NR4A2 UGCG BTG3 HHEX ZNF256 MBIP PRSS53 ANKRD1
Column: Data_Sheet_1.PDF-11-ENSG00000147378; Data_Sheet_1.PDF-11-FATE1

Genes (24): C16orf86 LDLRAP1 S100A1 ADAMTS4 EXTL1 NRG2 ZSCAN12 CCDC116 DEPTOR C21orf58 CACFD1 PLPP7 IER2 GATD3 FUBP1 KLHL40 GPR61 ZNF222 ZNF230 B3GALT2 KLF10 ZNF235 ESYT3 IL34
Column: Data_Sheet_1.PDF-12-ENSG00000154734; Data_Sheet_1.PDF-12-ADAMTS1

Genes (25): F2RL2 RYBP NUAK2 ASB5 RBM15 GRPEL2 ZC3H12A ZNF367 CREBRF KCNF1 KLF15 SAMTOR GEM SLC15A2 PTX3 TIPARP KIF26B CXCL3 CITED2 SNIP1 DLC1 PCF11 PDP1 KBTBD8 ENPP6
Column: Data_Sheet_1.PDF-13-ENSG00000162772; Data_Sheet_1.PDF-13-ATF3

Genes (25): H1-4 DNAAF19 ZNF597 GDNF CDKN2AIP TTYH1 VWA2 FRAT1 LRTM2 GPD1 RHEBL1 CAVIN2 SCN3B LDHD ANGPTL4 FRS2 PRAP1 KCNJ4 HJV PRTG SGSM1 KCNG4 SYNPO2L HPS6 DRGX
Column: Data_Sheet_1.PDF-14-ENSG00000165507; Data_Sheet_1.PDF-14-DEPP1

Genes (25): ENC1 ITGAM ZNF440 SLFNL1 KLF11 ADRA1B IL12A NHLH1 CD14 MN1 HSPA6 ZNF570 PDE7B FOS LURAP1 CXCL8 ZNF596 CDK5R2 TMEM266 ZRSR2 B3GNT2 SLFN12 SEMA3E FABP4 ZNF672
Column: Data_Sheet_1.PDF-15-ENSG00000168685; Data_Sheet_1.PDF-15-IL7R

Genes (22): CCDC71 DNAJC30 UCP3 GCSAM ZNF613 LIPT2 KLHL15 MIEF2 PRR18 VCPIP1 BDNF PLEKHF2 SLC16A13 TBC1D10C HAP1 JUN MMRN2 PLEKHD1 CHST1 TMEM187 CYB561D1 DDIT3
Column: Data_Sheet_1.PDF-16-ENSG00000173210

Genes (23): MIEF2 CYB561D1 PLEKHF2 VCPIP1 BDNF DNAJC30 UCP3 XK DDIT3 JUN PLEKHD1 GCSAM TBC1D10C HAP1 TMEM187 CHST1 SLC16A13 CCDC71 LIPT2 ZNF613 MMRN2 PRR18 KLHL15
Column: Data_Sheet_1.PDF-16-ABLIM3

Genes (22): SPTY2D1 SMIM10L2A GATA2 ZFP82 ZNF443 HES7 CCDC89 C4orf50 H2AC6 ZNF543 SACK1H ZBTB42 TMEM132E EGR3 WSCD1 RPRML C11orf71 SERTAD2 HYI ZBTB2 IGSF22 C3orf38
Column: Data_Sheet_1.PDF-17-ENSG00000177875; Data_Sheet_1.PDF-17-CCDC184

Genes (24): MYADML2 UBALD2 FOXD4L1 MAFA MAFF SOCS3 SNORC FIGN GALNT9 PRR32 USH1G CAV3 CCR10 RIMBP3C TMEM121B LRRC14B DUSP8 ZBTB20 CLDN5 GP1BA ABAT FAM181B FAM43B AQP12B
Column: Data_Sheet_1.PDF-18-ENSG00000181625; Data_Sheet_1.PDF-18-SLX1B

Genes (23): ENTPD8 SHISA7 INKA1 SLIT1 LOC124900467 EPOR LCN10 SMTNL2 ZNF563 ZNF383 FSCN2 MYMK SPACDR THSD4 FZD9 ZBTB6 ZNF267 MSANTD1 HMX2 SRL ZNF567 ZNF669 C11orf96
Column: Data_Sheet_1.PDF-19-ENSG00000185559

Genes (22): SMTNL2 THSD4 ENTPD8 SPACDR SLIT1 C11orf96 LCN10 MYMK ZNF563 SRL ZNF669 INKA1 ZNF567 ZBTB6 ZNF383 FSCN2 EPOR SHISA7 MSANTD1 ZNF267 FZD9 HMX2
Column: Data_Sheet_1.PDF-19-DLK1

Genes (25): ZNF441 LHFPL5 ZNF675 ZNF44 S100A14 ZNF699 ZNF460 CHRNG INKA2 H2AC7 CYSRT1 ZNF136 DIO3 ZNF724 ZNF433 H3C4 DNAH10 CCDC180 TOPORS TSC22D2 SMIM10L2B ZNF799 FAM163B ZNF461 PCDH18
Column: Data_Sheet_1.PDF-20-ENSG00000189164; Data_Sheet_1.PDF-20-ZNF527

Genes (23): MAGEE1 LRRC10B ZNF823 DISP3 C2CD4A MYL4 PAX9 FOXO6 MUC2 ZNF468 STUM MIER1 NEU4 SMOC1 TBC1D8 MB PEG3 ZNF155 SULT1C2 ZNF805 ZNF442 OGA ZNF649
Column: Data_Sheet_1.PDF-21-ENSG00000197859

Genes (24): MB MAGEE1 ZNF805 C2CD4A MYL4 SULT1C2 ZNF468 XK ZNF155 MIER1 NEU4 ZNF823 DISP3 OGA STUM SMOC1 FOXO6 MUC2 TBC1D8 ZNF442 ZNF649 PAX9 LRRC10B PEG3
Column: Data_Sheet_1.PDF-21-ADAMTSL2

Genes (13): CEMP1 CNEP1R1 LRRC30 PRCD PLIN5 DDI2 ZNF134 LCNL1 CYS1 LBH NEURL1B CCDC183 FOXL2NB
Column: Data_Sheet_1.PDF-22-ENSG00000205238

Genes (14): PLIN5 CYS1 XK NEURL1B FOXL2NB LBH CCDC183 CEMP1 PRCD CNEP1R1 LCNL1 ZNF134 LRRC30 DDI2
Column: Data_Sheet_1.PDF-22-SPDYE2

Genes (6): CCDC187 CATSPERQ MYMX SULT1A3 EPPK1 XK
Column: Data_Sheet_1.PDF-27-NA

Genes (8): H2BC17 XK ZBTB8B H2AC15 H2BC8 RIMBP3B H4C15 FAM47E-STBD1
Column: Data_Sheet_1.PDF-29-NA

Genes (5): SSTR3 ORAI1 H4C5 RIMBP3 XK
Column: Data_Sheet_1.PDF-30-H2BC9

Paper: PMC12540438
